Gene lists read by software from the paper's tables and supplementary files (Rummagene). Names were converted to human gene symbols, whatever the organism studied; row order is not kept.

Genes (12): ABL1, BRAF, BRCA1, CCND1, DNMT3A, ERBB2, FGFR3, KRAS, MEN1, PTEN, RAD50, VHL
Column: pone.0325727.s003.xlsx-Sheet1-Unnamed_19

Paper: PMC12327669
